Gene lists read by software from the paper's tables and supplementary files (Rummagene). Names were converted to human gene symbols, whatever the organism studied; row order is not kept.

Genes (868): PARD6A, OFD1, PASK, ACSL1, PDCD2, MAT2A, COPS5, DNAH3, DDX6, WDR26, HSP90B1, CENPU, DTL, MBD3, KATNB1, ARF5, PLA2G4D, RPS6, CAPG, SPATC1, TOP1MT, ORC5, RB1CC1, APPL2, HASPIN, GIT2, PSMC5, ARRB2, PPP1R12A, NR1D1, IFT88, CCNF, RTCB, PABPC1L, PLA2G3, AXIN1, RGS14, GPS1, NEO1, PKM, CCSAP, RPL7, IFT122, RMND1, HSPB6, DPF2, WDFY3, SPICE1, ODAD3, NUTF2, SZRD1, KDM4B, SNAPC2, KIF17, CAMK1G, TBC1D10A, MKNK2, ALS2, SIRT1, RAB3IL1, RBM39, CETN2, NAA11, TRNT1, CCNYL1, RPS23, RNF19A, TNFAIP3, MASTL, ADCY10, RPL23, RPL35A, ALYREF, KIZ, FER, POP5, BRCA2, PHB1, PPP2R1B, MARCKS, TRAP1, BBS7, GIMAP5, TSG101, VPS35, NUF2, BICDL1, MAP3K9, PPP1CB, LAS1L, CDK5RAP3, BCAS2, DNAI1, PROCR, ZSWIM2, HARBI1, RPL12, RPL14, SNRNP40, PSME2, RACK1, FSD1, KARS1, GALNT7, MDN1, AKAP11, RABL6, NBN, MPLKIP, IFT80, CEP112, GOLGA4, TTK, H6PD, STX1B, PRKN, ENO2, CSK, PDPK1, UNC119, LYPLA1, PITPNM3, CKAP2, S1PR5, ARHGAP11B, MVP, PTCD2, VPS13C, CLASP1, CCNE1, ZFYVE26, IQCB1, ARHGEF17, MEAF6, IFT172, NDC80, FUS, CEP68, VPS37B, TUBGCP2, HAUS1, PCMT1, NME8, RPL11, BBS9, DEUP1, CCNI, NBR1, KRI1, CDC16, SDCCAG8, INCENP, DCX, CASP6, CRABP1, MLH1, NUP153, SAR1B, SOS2, COPS6, PRPF3, DCTN2, SSNA1, VHL, BGN, DISC1, LIG1, DAPK2, CTSC, STK10, BBS5, VAC14, RAD18, FASTKD4, TPGS1, CDK10, CFAP47, UXT, RPL18A, PAFAH1B1, RAB6B, POLR1B, LIMK1, HTT, H2AC1, ILK, THG1L, MAPRE3, SUGT1, DDX5, CTBP1, NUP160, RAI14, PRKAR2A, UBXN6, EFHB, USP11, RPL13, PSMD10, CCT7, HAUS5, DRC3, VIRMA, SUPT16H, MCPH1, YES1, GIGYF1, LRRC57, LSM14B, MMP11, GPI, SNX25, DKC1, RPL19, GPKOW, BRD1, IGFBP4, SLC36A1, ARL2, IRS4, CNTLN, ESPNL, TSC2, RAB2A, DRC1, HAUS3, MSH2, CETN3, CCND1, SCYL2, DBF4, STAT3, RARS1, TRIP6, LARS1, HBEGF, SYTL4, RMND5A, SCAF1, PTPDC1, SASS6, CREBBP, MIS18BP1, CDK15, TFAP2D, SIK1, RPS7, UNC13D, CALR, C10orf90, UBE2C, AK5, EBNA1BP2, KIF2B, CCDC39, LZTS2, DNAJB6, PRKD3, PLK4, JTB, MCCC1, GRAP, ARL2BP, PKD2, SERPINB10, CTR9, CEP55, DPP7, RASSF3, GOLGA1, KPNB1, KIF14, KIFAP3, DYNLL1, CENPI, RPL4, AAAS, TPT1, SCYL1, UBTF, TGS1, SNCG, WDR90, CFAP263, YOD1, BIRC7, NFE2L3, PPP1R42, LOXHD1, ESS2, HAP1, CSNK1G2, KCNK6, ARMC7, GAPDHS, YWHAQ, EIF5B, PRDX1, RANBP9, PTGES3, KIAA0586, LMNB1, TUBD1, RPS15, DYNLL2, CHAF1B, EMC2, IPPK, EEF1B2, KIF2C, AJUBA, NDRG2, TOPBP1, CEP41, TSPYL2, CENPF, IL1RN, MZT2B, PUS3, PODXL, BAALC, CALM2, NIN, XPO1, PPP2R2C, SPI1, PGK2, SEC31A, NUP85, RPS8, MIB1, KIF18A, CTTN, SCLT1, CEP85, NHLRC1, CKAP2L, PARG, COMT, CDC14A, PML, NEIL2, CCT3, RPS6KB1, BBS4, MKS1, MTX2, CNTROB, TACC3, GLYATL2, EIF4A3, NCDN, ESPL1, AATF, DYNLRB2, CFAP298, CDC45, PPP2R3C, PLEKHG6, LRRC45, ATM, TMUB1, ENKUR, PSMC3IP, BLOC1S2, DPYS, MCAT, ROPN1, POC5, SLC67A2, CCDC14, RABGGTA, NABP2, BARD1, RGPD5, ODF2, GTF2F2, CHEK1, CCDC146, DCTN4, RAC2, CDC25B, CDK5RAP2, CCDC85B, TKTL2, TSSK4, SPART, MAD1L1, SORBS3, RPS4Y1, HAUS2, RPL5, TCHH, PSME3, ZNF274, SUV39H2, PIBF1, GDI2, CDC6, H3C7, DIP2C, CSNK2A1, LCA5L, COPS8, DRC7, ALDOC, FAM161B, CEP85L, NME1, FBXO30, APLP1, RAF1, YWHAH, CEP97, SLC35B1, APOA1, SMAD2, LRRC7, FGFR3, SPINK7, KLF2, C2CD3, DDX41, PRPF8, PAK6, RITA1, KIF23, RPS3, GNA11, UCKL1, MPHOSPH9, SLC66A1, HMMR, TACC1, HAUS4, PAN3, FEZ1, CEP72, FBF1, IFT57, WIPI1, RGCC, NDC1, COTL1, B9D2, TBCD, KNL1, DCLRE1A, CALML3, ARRDC2, MAP6, VCL, YPEL1, CLEC11A, CEP19, DYNLT1, CCBE1, HECW2, NDN, ESYT2, SNU13, CCDC28A, RPSA, NUMA1, DIS3L2, DCAF12, FBL, RPL7A, CEP295, IFT74, CEP162, GSK3A, PSMD2, NPHP4, CFAP52, HEATR1, ATP5F1B, ANKMY1, DCTN3, OTC, NARS1, MYO15A, SAV1, CDC20, CUL3, HERC2, MAPKAPK5, PEBP4, CEP290, POC1A, IQGAP1, AKIP1, PTK2B, MGA, RPS14, UBA6, AZIN1, CCDC110, TTC13, MOS, FBH1, CFAP77, RHPN2, HOOK3, APC2, PTPN12, MDM4, PSEN1, MAP9, CFAP58, CLIC5, CERK, LDLRAP1, LRRCC1, RSPH3, ARVCF, ALMS1, SUN2, FBXW11, CDC23, TBCC, WDR44, CEP164, DLGAP3, CTCFL, SKA1, FTSJ3, MCM3, SMC5, MDH1, ZNF365, DCTN6, KMT2B, ANAPC10, ECPAS, TTC8, TIGD6, ID2, MACROH2A1, EFHC1, PPP2CB, CENPT, EFTUD2, EXOC5, H4C7, COPG1, EIF3A, SPDL1, RPS5, AKR1D1, ARMC6, TMEM67, VIL1, DYNC1LI2, SOCS1, SUCLG2, ZAP70, PSMD3, GLMN, OGT, TIMELESS, MCRS1, RPS15A, RPL9, IFT20, BBS2, PLCG1, RAB3GAP1, TTL, DHX33, CFAP161, ASPM, CRB3, SPC25, PSMA1, LCK, EXOC3, DPH2, YJU2, MCM6, ACTR1B, RSRP1, EEF1A2, HUNK, RPL3L, NCAPG, TRAF2, DLST, HAUS8, STX10, TANGO6, CCT5, IQSEC1, DCTN5, IFT81, CEP104, MTUS2, ABCC10, WDR18, TSEN2, PSMD1, CCDC77, YTHDC2, ZFP36, HIP1R, AP3M2, CCDC15, ARHGEF1, BCAR1, UBE2J2, SPAG5, BAG2, TEX10, MID2, DYRK4, TUBG2, LRCH4, DAB2IP, TUBGCP6, APEX1, HSPA8, DDX39A, KMT5C, SPATC1L, RUVBL2, PELP1, CNTRL, ORC3, TBCB, MAP1B, GMNN, BBS1, RAB10, NEDD1, RPS27A, RAB11A, SLAIN2, BCL2L2, CEP89, CDCA4, KATNAL2, UBB, MOB3B, CSPP1, TUBB1, SKP1, PDIA2, HAUS6, STARD9, ARL6, MAD2L1, RHOB, SAXO6, RPL8, TBC1D31, BNC1, CPAP, S100B, MAP2K5, CASP10, CAB39, KEAP1, PSMD4, CEP120, TPX2, NUP205, TRAPPC9, PLEKHA5, DNM1L, PCM1, PCGF1, KIAA0753, HSF4, ATP2C2, CEP135, PNP, CEP57, EPM2A, CCDC191, CCDC63, TSC1, RPL18, SIPA1L3, RINT1, ODAD2, ARL3, CEP250, TCHP, PPP2R5B, MAPT, HUS1, RRP12, PLK2, RPGRIP1L, BNIP1, EXOC7, SRCIN1, ZMAT2, PLA2G6, CCDC9, VIM, CFAP20, NHERF1, AIFM1, RPS20, LAMTOR5, CEP78, FASN, DNAJB1, ORC4, EXOSC4, NDEL1, CEP128, RABEP1, RPS24, NPM1, EDC4, RPS2, HINT3, PPP1R2, AURKA, SRRM2, HYLS1, NDRG1, INVS, BBS10, CCDC61, CEP152, IKBKB, TROAP, MIS12, RPL26L1, SNW1, H2BC11, CEP95, COPS2, ARID4B, NEK4, DNAJA2, DRC8, SKA3, SUMO4, RAB11FIP5, SACK1D, AGL, TFIP11, EIF2S3, RAB11FIP3, MBTPS1, UTP6, AP2B1, DRC4, EEF1G, TGOLN2, SLMAP, GOT2, CDR2, TP63, PIK3C3, SLC1A6, MCM5, STIL, AKAP9, MYCBP, LRWD1, FTCD, CBX5, YIF1B, CFAP91, MOB4, PPIL4, CFAP97, CAD, DNAI2, TTC19, SGO1, CEP20, RMDN2, KLHL41, ABCA8, HELLS, CFAP184, TEKT2, CDKN1B, MTRR, SMAD4, TUBE1, CEP76, WASF3, COPS7A, RPS11, CCNG2, PRC1, NFU1, COP1, SMAD7, AHCY, CCNA1, ODF2L, PIK3R2, CEP350, EIF3D, STK38, HPD, NAF1, WRAP73, POLR3C, COPS3, PKMYT1, PHF8, SAC3D1, MAP7D3, RIBC2, DELE1, ANKRD20A1, MKKS, WDR35, RPS3A, NKX6-1, TUBA4A, PDE4DIP, CEP192, XRCC1, PARP2, SLC25A3, RBL2, CILK1, IKBKG, PIN1, VAMP3, CEP70, CEP44, CCDC40, MAPK13, PDE8B, FAM110A, CTSZ, RPS9, GPSM2, M6PR, RPL27A, CLTC, ATP2B1, ACTA2, SRPK3, DDX3Y, TBCE, ANXA13, AP2A1, PACSIN1, PACRG, PRKX, TSKS, OPTN, ORC2, PCID2, RPL27, RAN, ERCC4, HAUS7, WBP11, B9D1, CEBPZ, EIF5A2, PKHD1, PXK, CCP110, CDKL1
Column: pcbi.1003657.s015.xlsx-Species_distribution-Legend_homologous_protein_found_x_homologous_protein_known_to_localize_to_centrosome_SPB_Name
Caption: Overall, we found exactly 1000 protein families that are centrosome-related in any species (see **Tables S2**)  Species distribution of centrosome proteins. For all protein families, the species in which we identified homologous proteins are shown.(XLSX)  Click here for additional data file

Genes (863): WDR35, MIB1, HAUS6, STAT3, ABCC10, IRS4, PRDX1, RPL12, FASTKD4, DRC3, KIZ, CDK5RAP2, DPYS, CEP55, PHB1, CCT3, MPHOSPH9, UXT, ACTR1B, HPD, RPL27, WRAP73, SPAG5, SUN2, VPS13C, DHX33, SLMAP, MCAT, COPG1, KPNB1, ALMS1, PCMT1, IKBKB, SCYL1, COTL1, PIBF1, CLASP1, CEP295, CSNK2A1, CCDC40, COPS5, GDI2, ROPN1, PSMA1, MTX2, TSC2, UBA6, CALML3, LYPLA1, UNC119, CCBE1, H4C7, TEKT2, APOA1, GPI, SRRM2, PLK2, TGS1, DCTN6, RAB11A, FSD1, ZNF365, CEP68, AJUBA, CCDC146, TSG101, TRAP1, MDH1, SIK1, PRC1, GLYATL2, RNF19A, PODXL, CEP85L, TGOLN2, EXOC3, EIF4A3, GMNN, RGCC, RASSF3, UBE2J2, CALR, TBCE, INVS, JTB, KIAA0753, CCDC63, SLC36A1, CTR9, POC5, KIF14, HELLS, CEP57, HIP1R, DYNLL2, CTBP1, AURKA, PLCG1, MCM3, YWHAH, RPL19, PKMYT1, RPS6, PLEKHG6, CNTRL, PLEKHA5, SMC5, RMND5A, AXIN1, MOS, SUMO4, DELE1, RPS20, ODAD3, ATP2B1, TMUB1, KDM4B, MZT2B, COPS2, CDC14A, CTSZ, PIK3C3, CTSC, WDR90, NDEL1, TTK, RPS5, CEP70, SKA1, CSNK1G2, CCDC9, IFT88, CCDC85B, RPL27A, HAP1, PTK2B, HBEGF, CNTROB, SPATC1L, HEATR1, COMT, MIS18BP1, CEP250, ARRB2, RABL6, MOB4, COPS6, MAPT, RPS24, ECPAS, STK10, RPS27A, RARS1, DRC8, CEP44, SLAIN2, CCSAP, ATP5F1B, POLR3C, TUBD1, SIRT1, CDK15, YES1, IQGAP1, MMP11, NDRG2, CALM2, YPEL1, SUV39H2, NDN, CCDC39, RTCB, BBS9, PRPF8, IFT20, GAPDHS, CDK5RAP3, RAB11FIP5, TPGS1, SDCCAG8, CFAP263, NUP153, DCAF12, AIFM1, AK5, PTCD2, SMAD7, ARL2, MKNK2, MPLKIP, GRAP, PTPN12, CCND1, ENO2, VPS37B, UBB, IL1RN, DLST, CEP164, MYCBP, IFT80, WDR44, PPP2R3C, MDM4, PLK4, RSPH3, NARS1, DLGAP3, PTGES3, DKC1, KIF18A, RAN, MCM6, DAB2IP, GNA11, AKAP11, SACK1D, HAUS3, NME1, BNIP1, ALDOC, CCNA1, SASS6, SPART, CEP162, ALS2, FAM161B, GPSM2, NHLRC1, CSPP1, DDX41, PXK, ORC5, SLC67A2, ASPM, AKAP9, SNX25, CDKN1B, TBC1D10A, INCENP, NDC80, HSPB6, LMNB1, NDRG1, UBTF, RMND1, RPL7, CEP89, CEP120, DYNLT1, MYO15A, DISC1, ARL2BP, RPL9, NBR1, CFAP184, NFU1, HSP90B1, HINT3, LIMK1, MBTPS1, NIN, GALNT7, IKBKG, CEP128, ACSL1, EXOC5, IQCB1, DCTN2, APPL2, CEP290, KLHL41, CETN3, ZAP70, RPS9, PCID2, CAD, EXOSC4, TBCB, RPL26L1, MAP1B, LOXHD1, PDPK1, SNW1, CEP19, RPL7A, CKAP2L, CAMK1G, MKKS, APC2, LRRC45, TSKS, CERK, RAB3IL1, DNAH3, PARD6A, PTPDC1, KIFAP3, PRKD3, TIMELESS, PPP1CB, CCNG2, RPL5, SUGT1, PSMC5, ARHGEF1, CDC16, GOLGA4, DPF2, KRI1, RPS6KB1, PPP1R12A, NPM1, ARL6, PKHD1, LRCH4, ESPNL, CFAP47, RPL13, USP11, PARG, HTT, TFIP11, HECW2, CFAP161, GOLGA1, RAF1, CDC23, RRP12, ID2, RAB10, COPS8, UNC13D, SKP1, ODF2L, RPL4, AKR1D1, LARS1, NUMA1, GTF2F2, DPP7, CLEC11A, DCTN3, SKA3, KATNAL2, SUCLG2, ADCY10, TRAF2, VIL1, ARMC7, RGS14, ZNF274, AP2B1, NAA11, EDC4, PAN3, SPATC1, YWHAQ, CCDC28A, DNAJB6, TSSK4, ARF5, BGN, IFT57, PEBP4, NUP205, PITPNM3, HERC2, DIP2C, KEAP1, CFAP20, EXOC7, WIPI1, MAPRE3, DEUP1, XRCC1, TRIP6, PSMD4, ANKMY1, BRCA2, B9D2, SLC66A1, FBXO30, WASF3, TSEN2, RAB2A, NUP85, PPIL4, DYNLRB2, CFAP298, CEP85, PPP2R1B, RPL3L, PSEN1, CEP72, PHF8, TEX10, CCDC61, NR1D1, DYRK4, HOOK3, CENPT, BBS4, BCAR1, PDCD2, CENPI, LRWD1, IFT122, MACROH2A1, CFAP52, EIF2S3, PUS3, AP3M2, COPS3, VAC14, TCHP, MARCKS, CKAP2, PSMC3IP, MAP3K9, DPH2, CEP152, PLA2G4D, LCA5L, MKS1, SPICE1, CDKL1, DIS3L2, CEP112, MTUS2, YOD1, EEF1A2, HAUS2, DTL, DNAI2, KIF17, H2AC1, RHPN2, EFHC1, NUP160, S1PR5, STX1B, SSNA1, RB1CC1, PNP, ZFYVE26, ARMC6, CCT5, DDX39A, RANBP9, PARP2, CLIC5, KIAA0586, RPS23, CENPU, RPL14, NUF2, SMAD4, AGL, TUBA4A, TUBG2, POLR1B, RPL23, C10orf90, CFAP97, KIF2C, MCPH1, SEC31A, SRPK3, PIN1, CDC20, NBN, CDCA4, FTCD, RPL18, STX10, SORBS3, RINT1, GIGYF1, CCDC14, PPP1R2, TPT1, DRC1, TUBGCP6, NPHP4, CDC25B, RPL35A, SERPINB10, RABEP1, TNFAIP3, EEF1B2, RPS15A, LRRC57, NEK4, EIF5A2, GPS1, TRNT1, MASTL, LAS1L, CENPF, RPS15, DBF4, CEP135, PKM, M6PR, KIF23, CASP6, CUL3, HAUS1, EFHB, RAB6B, LAMTOR5, PDIA2, SCLT1, RMDN2, SAC3D1, CFAP58, MTRR, TOPBP1, MOB3B, MEAF6, DCX, TTC19, PRKX, TUBE1, TOP1MT, NKX6-1, PELP1, POP5, SIPA1L3, EMC2, B9D1, RABGGTA, KIF2B, CCDC77, SRCIN1, HAUS7, EIF3A, BLOC1S2, TRAPPC9, MAT2A, RAI14, NUTF2, SPC25, KATNB1, RACK1, GIMAP5, CEP192, TBCD, IPPK, CRB3, MGA, ATM, DYNC1LI2, HAUS4, RPGRIP1L, KMT2B, NCAPG, ORC2, TBCC, FUS, PROCR, HASPIN, SNU13, RPS8, ORC4, CEP104, CSK, RPS3, PML, SNRNP40, HSF4, SLC35B1, SAR1B, BARD1, DDX3Y, IFT81, PACRG, TUBGCP2, CEP20, CCP110, NME8, H2BC11, TSPYL2, EIF3D, WDR26, LRRCC1, ALYREF, STK38, CCDC110, MSH2, MAP6, MVP, VHL, ENKUR, PSME3, PLA2G3, FGFR3, TACC1, SLC1A6, PCGF1, ODF2, CRABP1, MID2, RBL2, APLP1, PDE8B, BRD1, APEX1, ZFP36, ESS2, ATP2C2, SGO1, CFAP91, MAD2L1, VAMP3, ANAPC10, NFE2L3, RBM39, MAP9, CCNYL1, MBD3, MAD1L1, DDX5, WDFY3, BNC1, S100B, DAPK2, H3C7, RAB3GAP1, FER, TMEM67, FBF1, CCDC191, CDK10, HARBI1, TANGO6, SPDL1, LDLRAP1, PRKN, FTSJ3, HMMR, PSMD3, BBS7, GOT2, RUVBL2, ANKRD20A1, PRKAR2A, RPSA, TCHH, TIGD6, ILK, LIG1, DNAJA2, PAFAH1B1, HYLS1, ERCC4, RPS7, STARD9, HUS1, BBS2, COP1, CAPG, MCCC1, TSC1, WDR18, PACSIN1, UBXN6, POC1A, BAG2, ARHGEF17, DRC4, PSMD2, KNL1, RITA1, CCNI, RPS2, CDC6, CDC45, PSMD10, CTCFL, RAD18, PABPC1L, EEF1G, CCNF, ZMAT2, HUNK, CCNE1, ARVCF, KMT5C, CBX5, BCL2L2, BBS10, SYTL4, PLA2G6, NEIL2, PPP2R2C, VIM, CEP76, MCM5, GIT2, AP2A1, KLF2, ORC3, PAK6, TPX2, ACTA2, BBS1, MAPK13, IFT172, AZIN1, TROAP, DNAI1, PIK3R2, SZRD1, CTTN, RPS11, DCTN5, MCRS1, DCLRE1A, SAXO6, THG1L, YTHDC2, NEO1, RPS14, ODAD2, MAPKAPK5, COPS7A, PSME2, CEP97, TBC1D31, PDE4DIP, ABCA8, IFT74, DRC7, YJU2, SPINK7, IGFBP4, SCYL2, AAAS, TUBB1, SNCG, VPS35, NABP2, TFAP2D, NHERF1, HAUS8, PPP1R42, AHCY, CLTC, VCL, RPL11, PASK, PCM1, ESPL1, PGK2, XPO1, EBNA1BP2, VIRMA, CETN2, ARL3, CEP41, SPI1, SOS2, BAALC, CAB39, MDN1, DDX6, BCAS2, OTC, RPS4Y1, SOCS1, KCNK6, CCDC15, CCT7, CILK1, CDR2, RHOB, DNM1L, TTC13, TP63, MLH1, NEDD1, C2CD3, CASP10, OPTN, BIRC7, UCKL1, MAP7D3, ANXA13, DCTN4, TKTL2, OGT, CEP350, MAP2K5, NCDN, PRPF3, LCK, PKD2, GSK3A, SMAD2, MIS12, TTL, CFAP77, KARS1, H6PD, SNAPC2, SAV1, AKIP1, ARHGAP11B, FAM110A, EIF5B, DNAJB1, CREBBP, PPP2R5B, FASN, FBL, STIL, OFD1, CEBPZ, RGPD5, UBE2C, RPL18A, RPS3A, FBH1, LZTS2, GPKOW, BBS5, ARRDC2, ESYT2, NAF1, RIBC2, HAUS5, RAC2, ARID4B, FEZ1, RPL8, BICDL1, PSMD1, SLC25A3, UTP6, FBXW11, RAB11FIP3, EPM2A, CHEK1, CNTLN, ZSWIM2, CHAF1B, CEP78, SUPT16H, YIF1B, PPP2CB, SCAF1, HSPA8, LSM14B, AATF, LRRC7, CEP95, EFTUD2, NDC1, IQSEC1, TTC8, RSRP1
Column: pcbi.1003657.s016.xlsx-Protein_Matrix-Name
Caption: exactly 1000 protein families that are centrosome-related in any species (see Tables S2 and **S3**)  Centrosomal proteins in model species. Protein identifiers of homologous proteins are given for the species Homo sapiens, Caenorhabditis elegans, Drosophila melanogaster, Saccharomyces cerevisiae, Schizosaccharomyces pombe, Dictyostelium discoideum, Giardia intestinalis and Arabidopsis thaliana.(XLSX)  Click here for additional data file

Paper: PMC4046923
